Paper: PMC4017347
Gene lists read by software from the paper's tables and supplementary files (Rummagene). Names were converted to human gene symbols, whatever the organism studied; row order is not kept.

Column: v1.xml-Table_1-GeneSymbol
Genes (34): SOCS1, SOD2, SPHK1, IL23A, IL6, CYBA, MMP9, NFKBIA, SPP1, OLR1, CCL5, JUNB, FCER1G, CD86, SELP, ADORA2B, CTSS, IKBKG, IL1R1, TNF, C3AR1, CEBPB, FN1, PTGS2, TNFSF10, EGFR, MYD88, IL1RN, TNFAIP3, IL1B, CCL2, VCAM1, CD44, CD14

Column: v1.xml-Table_2-GeneSymbol
Genes (24): TNFAIP3, IL11, ADORA2B, CEBPB, SELP, PTGS2, IRF7, SOCS1, CCL2, IL6, MYD88, C3, TIMP1, SELE, MMP12, ADORA1, IL1RN, GSK3B, IL1B, IL5, FAS, IL1R1, TNF, CCL17
